Gene lists read by software from the paper's tables and supplementary files (Rummagene). Names were converted to human gene symbols, whatever the organism studied; row order is not kept.

Genes (793): FGF13 ABCD1 SPACA5B CBLL2 MAGEA9B RLIM CSAG3 PABPC1L2A SRPX2 BEX3 LANCL3 TCEAL6 GAGE7 ARMCX3 TMEM47 MAGEB1 MAGEB16 FGF16 TBL1X CT47A1 PORCN ARHGEF9 FAAH2 RS1 SPANXC CT45A3 CTAG2 PGRMC1 ZNF182 ZNF275 CD99L2 BRD3OS GPR143 CENPVL2 VBP1 HCCS MID1 GAGE12I ALAS2 HSFX2 IL1RAPL1 MCF2 TCEAL7 HDAC6 SHROOM4 APOOL RTL9 GLOD5 MAGEA6 CLCN5 BRWD3 H2AB1 DNAAF6 PLP1 TMEM31 UBE2NL PGK1 MAGEA9 USP11 OTUD5 ATP11C HAUS7 TMSB15B FRMPD4 UTP14A NONO NXF2B PIM2 XIAP GPR82 SPANXD CXorf51B MAGT1 AMELX ATRX MAP3K15 DACH2 TFDP3 AVPR2 NLGN3 AMMECR1 MTMR8 PNMA3 USP51 DIPK2B TASL SMARCA1 KIF4A SAT1 FRMD7 RPS6KA6 VGLL1 VCX3B CDX4 POF1B PABIR2 MAGEE1 VCX2 MAGEA12 CHIC1 SYN1 PAGE1 POLA1 SH3BGRL INTS6L GAGE2C RTL8C CT47A5 PPEF1 LONRF3 HDX DUSP9 PABPC1L2B MAGEC3 MCTS1 NAP1L2 CLIC2 GNL3L KLHL15 CMC4 CCDC160 PRKX GABRA3 PRICKLE3 ZNF41 EGFL6 RPS4X BEX4 BMX PASD1 UBE2A TAF9B GRPR EDA ZC4H2 GAGE12H MAGEE2 PHKA2 GAGE6 ZNF674 TENT5D CTAG1B MAGEB6 TMSB4X SLITRK2 SYP SLC9A7 SLC25A43 APLN PHF6 ELK1 NAP1L3 UPRT PWWP3B LRCH2 ZNF449 MAGEB4 CYSLTR1 SLC25A52 RTL8B PLAC1 ELF4 TBC1D25 VMA21 GPR34 RADX NKAP GAGE12B RAB40A USP27X TCEAL8 CT47A3 TRPC5OS SLC25A5 AFF2 MXRA5 VCX3A XAGE1B PAGE2B STEEP1 DCAF8L2 IKBKG USP26 RBM41 NDP MAGEA4 NHSL2 CDK16 GPRASP2 L1CAM PHKA1 FUNDC2 GPM6B MBNL3 SPACA6 MAGEA1 ATP2B3 OPHN1 IL2RG ARHGEF6 PIN4 CT45A5 APOO PCDH19 DIAPH2 ZMYM3 PCYT1B JADE3 XKRX ATG4A RBMX RBBP7 MED14 FTSJ1 FMR1 CXXC1 HEPH PCDH11X OPN1MW2 RNF128 GAB3 ARMCX5 CT47B1 NUDT11 SPANXN3 GPC3 RPL36A-HNRNPH2 BGN RBMXL3 RAB41 FAM156A POU3F4 SSX2 NXT2 MSN BEX5 MORC4 IDS SLC6A8 RBM10 GRIPAP1 CT47A11 TCEAL1 SPANXN5 ZNF157 CFP RAB39B UBA1 EBP CSTF2 PAGE3 GAGE2A NYX SPACA5 CYBB SMIM10 PRPS2 NXF3 XK GAGE12G ZIC3 MAGEB3 PFKFB1 ZCCHC18 ARMCX4 CXorf49 ZCCHC13 SLITRK4 ZMAT1 GAGE1 SPIN2A CCDC22 LUZP4 DMRTC1 GAGE12F HCFC1 PHEX SMPX RPL39 CTAG1A RHOXF2 MOSPD2 FATE1 ARMCX2 BTK RPS6KA3 PCSK1N XPNPEP2 TKTL1 FHL1 EIF2S3 ARR3 TMEM255A PAGE4 HDAC8 ARMCX6 ZDHHC9 MAGED2 EOLA1 FTHL17 GAGE2D FAM120C AIFM1 OFD1 ASB12 TMEM35A VSIG1 BEX1 CXorf38 EFHC2 GLRA2 MTM1 MAGEC1 FAM50A TBC1D8B RTL8A PHF8 NR0B1 GUCY2F CXorf51A KLHL13 ZNF711 ARSF RAI2 SPANXN4 CLDN2 CNGA2 TGIF2LX PDHA1 PRPS1 RTL5 HUWE1 ERAS GRIA3 FAM133A GABRE CFAP47 PIGA H2AB2 NDUFA1 DCAF12L1 PDK3 ZCCHC12 NUDT10 PSMD10 MAMLD1 SLC16A2 MAGEB5 FUNDC1 ACTRT1 FAM9B APEX2 ZDHHC15 MAGED4 GLA OCRL LDOC1 BEX2 F8 CHM XAGE5 PLP2 ARHGAP6 CT47A10 WDR45 SYTL5 PABPC5 VCX GPC4 ARSL GJB1 VEGFD MAGEC2 TLR8 GAGE12C CRIPTO3 REPS2 ABCB7 TCEAL5 AR TLR7 WDR13 PRAF2 GCNA HNRNPH2 TSPYL2 MAGEA11 TNMD RHOXF2B ZNF75D RTL3 CITED1 RRAGB ASB11 IGBP1 CT47A6 NLGN4X DDX53 YY2 LPAR4 XG GABRQ RAP2C BEND2 MTCP1 PRDX4 CT45A1 FANCB ALG13 TMSB15A RIBC1 KDM5C MSL3 GDPD2 SPIN3 AKAP4 PLXNB3 STK26 RGN P2RY4 ARHGAP4 ARSH TIMM8A FAM3A RBMX2 ADGRG2 SMIM9 NKRF SSX7 ZNF630 PJA1 EDA2R BCAP31 SSR4 ARL13A CT47A2 COL4A6 ITGB1BP2 TCEAL2 F8A3 GEMIN8 GAGE2E SPIN4 TREX2 RTL4 EFNB1 TENM1 ACOT9 PAGE5 GPR101 ZRSR2 ZFP92 SLC25A14 CUL4B SH3KBP1 CLTRN PRRG3 SSX2B GAGE5 PBDC1 ZXDA TCEANC IGSF1 BCORL1 SPANXA1 FOXP3 ERCC6L MTMR1 WAS XAGE1A RPA4 UBL4A DDX3X HSFX1 FAM9C MAGEB2 STAG2 PRR32 WDR44 GPR50 PNPLA4 PRRG1 WWC3 CA5B MID2 PAGE2 SNX12 ARX MAGEA2 DNASE1L1 MAGEB10 SERPINA7 GAGE12J GDI1 CT55 TXLNG TIMP1 MED12 ASB9 CLCN4 STS CT47A7 BCLAF3 F9 AGTR2 TAF7L FOXR2 DGKK RIPPLY1 GPR173 ARSD SLC35A2 PNCK USP9X H2AB3 KLHL4 S100G IRS4 KRABD4 SMC1A UXT DLG3 FAM156B SH2D1A NOX1 SRPX ATP6AP2 OTC FOXO4 NSDHL DMD MAGEB18 RPL10 SSX3 TMEM238L IL1RAPL2 TEX13B DRP2 CYLC1 KCND1 GPR174 MAOB KLHL34 SSX1 TCEAL4 RAB33A RP2 CT47A12 TEX13A SCML1 ZFX SOWAHD CPXCR1 IL13RA2 BMP15 MORF4L2 CXXC4 MMGT1 AWAT2 DOCK11 YIPF6 FAM47C NRK CACNA1F GPR119 FMR1NB NXF2 F8A1 SMS PNMA6A HTATSF1 H2BW1 KCNE5 FAM9A MOSPD1 GAGE12E STARD8 PIR SCML2 MECP2 SPANXB1 KLF8 MAGEA3 ATXN3L ESX1 MBTPS2 NDUFB11 TIMM17B CCNQ DUSP21 MAGEA8 TMEM185A GAGE2B PTCHD1 PLXNA3 SPIN2B ATP6AP1 GAGE13 LAGE3 CT47A9 CCNB3 LHFPL1 HMGN5 RENBP ARAF CXorf49B DCAF12L2 TMEM164 CT45A6 BCOR GPRASP3 IDH3G VSIG4 CCDC120 PGAM4 PDZD11 EIF1AX DCAF8L1 RPGR RAB9A UBQLN2 EOLA2 SATL1 RBM3 PQBP1 MAGEA2B SLC7A3 CT47A8 OGT LAS1L CAPN6 TBX22 NEXMIF ANOS1 CHRDL1 OPN1MW TEX28 XAGE3 PABIR3 SUV39H1 ZNF185 AWAT1 GPKOW RNF113A OR13H1 CENPVL1 CTPS2 SLC9A6 KDM6A PPP1R2C SSX4B CXCR3 MAGEH1 SSX5 CT47A4 GPRASP1 SSX4 TCEAL3 NUP62CL ARMCX5-GPRASP2 AP1S2 TMEM187 GAGE8 MAOA SLC38A5 AMER1 ZNF81 MAP7D3 FAM199X PUDP CETN2 IQSEC2 BRCC3 FAM47B TSPAN6 PDZD4 ACSL4 DKC1 LAMP2 SLC10A3 NHS SUPT20HL1 MAGED4B ARHGAP36 SLC6A13 DYNLT3 ADGRG4 F8A2 TAB3 MPP1 PPP1R3F TRO HMGB3 SYTL4 MPC1L CT45A2 IL13RA1 RAB40AL H2BW2 CNKSR2 SYAP1 CSAG2 SHROOM2 MAP7D2 TEX11 GAGE4 LOC100533997 TSC22D3 RHOXF1 ATP1B4 CENPI DGAT2L6 SPANXN1 CXXC5 MAGED1 PPP4R3C KIAA1210 AKAP14 ACE2 SAGE1 FLNA SLC25A53 SRPK3 RAB9B ZXDB MID1IP1 VCF2 H2AP TMLHE THOC2 PAK3 HS6ST2 TCEAL9 GK SASH3 DCX GYG2 PNMA5 GAGE10 PLS3 FGD1 HTR2C HPRT1 CSAG1 ITIH6 GAGE12D ATP7A FAM47A IRAK1 OPN1LW NAA10 P2RY10 CD40LG CDKL5 AMOT UPF3B SUPT20HL2 CASK TRMT2B HSD17B10 ZBTB33 TFE3 WNK3 TSPAN7 MAGEA10 SPANXN2 TAF1 MAGIX OTUD6A CHST7 XAGE2 SOX3 ZNF280C SPANXA2 COL4A5 DMRTC1B TRAPPC2 GATA1 ITM2A COX7B ZC3H12B TRPC5 ENOX2 GLUD2 NALF2 EMD ARMCX1 C1GALT1C1 TSR2 BRS3 G6PD GSPT2 RPL36A
Column: DataSheet_1.xlsx-Table_S1-Supplementary_Table_S1_RNA_sequencing_results_for_genes_encoded_on_the_X_chromosome
Caption: Xi-escapees (MAGEC3, XIST, ZFX, VGLL1, GYG2) (Tukiainen et al., 2017) ( Figure 1C and **Supplementary Table 1**)  Click here for additional data file

Genes (26): KDM5D CGA TBL1Y RPS4Y1 PAEP ZFY FLT1 ADM BHLHE40 FOS NLRP2 MAFF SERPINE1 SPON2 S100P TMSB4Y EIF1AY ANGPT2 UTY DDX3Y NLGN4Y APLNR LYVE1 DPP4 USP9Y COL3A1
Column: fgene-10-00891.nxml--Gene
Caption: in each tissue. Of the 36 significantly differentially expressed genes (Figures 1B, C and **Table 2**)  RNA- sequencing resultsBase meanMaleCGAKDM5DPLAC4DDX3YEIF1AYPRKYTXLNG2PXISTTTTY15S100PNLGN4YPAEPRPS4Y1SERPINE1FLT1TMSB4YZFYNCRNA00185ADMNLRP2USP9YH19ANGPT2TTTY14DPP4UTYLOC644172TBL1YCOL3A1FOSAPLNRIL8/CXCL8MAFFSPON2BHLHE40LYVE1

Paper: PMC6769107
